Gene lists read by software from the paper's tables and supplementary files (Rummagene). Names were converted to human gene symbols, whatever the organism studied; row order is not kept.

Genes (5): FBXW5, GALNT4, DUSP12, CARD6, RNF5
Column: jir-16-1405.nxml--Changes_in_ASK1_Induced_by_I-R
Caption: for regulating TAK1 mediated activation and have been confirmed in numerous disease model studies.92 **Table 5**  Effect of Strategies That Regulate TAK1 in Experimental Models of Hepatic Ischemia- Reperfusion Using Livers↑TAK1TRIM8DUSP14STEAP3CREG

Paper: PMC10065871
